Source: Rummagene, which extracts columns of genes from supplementary tables. Genes are given as human symbols even where the study used another organism, and not in the table's order.

Genes (21): ARL3, BLMH, CANX, CPNE2, CZIB, DNAJB11, EIF2S2, GP1BB, GP6, GP9, HBD, HBG2, MAPK13, MPIG6B, NAMPT, PLXNA4, PPIA, RASA1, SLA2, TBC1D13, ZFR
Column: 12967_2020_Article_2533.nxml--Gene_name
Caption: P < 0.01 and Log10(Fold-Change) > 0.2 and < −0.2 identified (Tables 2 and **3**)  Proteins with decreased relative abundance in ME/CFS compared to healthy controls (P < 0.01, Log10(Fold Change) < -0.2)DNAJB11BLMHZFRSLA2CANXHBG2NAMPTC1orf123PPIAGP6C6orf25MAPK13GP1BBRASA1ARL3ENSG000 263264EIF2S2CPNE2TBC1D13GP9PLXNA4HBD

Genes (21): ADRM1, DNAJB11, GCA, GNL2, GP1BB, GP6, H1-1, H1-2, H1-4, H1-5, HBD, MPIG6B, NXF1, PSMB4, PSMD14, PSMG1, RPS7, SLC25A3, STRAP, WDR37, WDR77
Column: 12967_2020_2533_MOESM1_ESM.docx-0-Protein_1
Caption: The identified proteins were investigated by web-based applications STRING (http://string-db.org, version **1**)  Additional file 1: Table S1. STRING functional network interactions of proteins increased and decreased (italicised) in relative abundance in eleven ME/CFS subjects when compared to nine matched controls (P< 0.01, log10 (Fold-Change) > 0.2 and < −0.2). Table S2. STRING functional association networks of proteins increased in abundance in the eleven ME/CFS subjects compared to controls (P< 0.01, log10 (Fold-Change) > 0.2 and < −0.2) Biological processes, molecular functions, cellular components, KEGG and Reactome pathways, UniProt keywords, PFAM, INTERPRO and SMART protein domains are shown. Table S3. STRING functional association networks of proteins decreased in abundance in the eleven ME/CFS subjects compared to controls (P< 0.01, log10 (Fold-Change) > 0.2 and < −0.2) Biological processes, molecular functions, cellular components, KEGG and Reactome pathways, UniProt keywords, PFAM and INTERPRO protein domains are shown. Table S4. Proteins with differential relative abundances after t-test comparison of the ‘ME/CFS’ PCA group with the ‘control’ PCA group (P < 0.05, Fold Change > 1.3 and < 0.75). Figure S1. Functional annotation clusters generated from proteins with relatively higher abundance in all ME/CFS versus all controls (n = 38, P < 0.01, log10(Fold-Change) > 0.2). Figure S2. Functional annotation clusters generated from proteins with relatively higher abundance in all ME/CFS thversus all controls (n = 38, P< 0.01, log10(Fold-Change) > 0.2). Figure S3. Functional annotation clusters generated from proteins with relatively lower abundance in all ME/CFS versus all controls (n = 22, P < 0.01, log10(Fold-Change) < −0.2)

Genes (20): CANX, CPPED1, CUL3, GNL2, GP6, GP9, H1-1, H1-3, H1-4, H1-5, HBG2, PSMB4, PSMD14, PSMG1, PWP2, RPRD2, RPS7, SF3A1, SLC25A11, WDR77
Column: 12967_2020_2533_MOESM1_ESM.docx-0-Protein_2

Paper: PMC7512220
